Source: Rummagene, which extracts columns of genes from supplementary tables. Genes are given as human symbols even where the study used another organism, and not in the table's order.

Genes (21): AK3, APP, BOLA2B, CST3, DCN, DSP, FCGBP, GOLIM4, HEXA, HTRA1, ITM2B, LAMB2, LAMP2, LTBP4, MBP, OGN, PACS1, PCSK1N, PPP3CA, PTPRF, SDHB
Column: cancers-12-03270.nxml--Gene_Symbol
Caption: 1 (PACS1), amyloid-beta precursor protein (APP), desmoplakin (DSP) and lysosome-associated membrane glycoprotein 2 (LAMP2) (**Table 1**)  Twenty-one of the top 100 discordantly expressed genes (positive protein LFC but negative transcript LFC) also found to be present in the published Human Plasma Peptide Atlas consisting of 1929 canonical protein sequences [28]. Shown are overlapping genes with respective LFC, rank and average rank values. Table S3C details discordantly expressed proteins also identified in the human plasma proteome reference setMBPPACS1APPDSPFCGBPLAMP2BOLA2BPTPRFDCNAK3HTRA1OGNGOLIM4LAMB2ITM2BSDHBCST3LTBP4PPP3CAHEXAPCSK1N

Paper: PMC7694371
